Paper: PMC3274599
Gene lists read by software from the paper's tables and supplementary files (Rummagene). Names were converted to human gene symbols, whatever the organism studied; row order is not kept.

Column: nihms334752.pdf-0-Gene; nihms334752.nxml--Gene
Caption: CAMPDEFB4ACYP27B1IL1BIL6IL10IL12AIL12B36B4
Genes (8): CAMP, IL10, IL12A, CYP27B1, IL12B, IL6, DEFB4A, IL1B
